Paper: PMC13243507
Gene lists read by software from the paper's tables and supplementary files (Rummagene). Names were converted to human gene symbols, whatever the organism studied; row order is not kept.

Column: 41598_2026_47797_MOESM4_ESM.xlsx-gene2tf-ID
Genes (55): AHR, ARNT, ATF2, CEBPB, CIITA, CREB1, CTCF, E2F1, E2F2, E2F3, E2F4, E2F5, E2F6, E2F7, EBF1, EGR1, EP300, ERF, ETV4, FOXO4, GATA1, GTF2I, HDAC3, HLF, HNF4A, IRF5, JUN, KAT5, MAFF, MAFG, MAX, MXI1, MYC, MZF1, NFE2, NFKB1, NFKB2, NFYA, NPM1, NR3C1, POU2F1, POU3F2, RELA, RELB, RFX1, SMAD1, SMARCB1, SOX10, SP1, SRF, STAT1, TFAP2A, TLX2, TOP2B, USF1
